Paper: PMC11379715
Gene lists read by software from the paper's tables and supplementary files (Rummagene). Names were converted to human gene symbols, whatever the organism studied; row order is not kept.

Column: 41419_2024_Article_7041.nxml-Table_2-Genes
Genes (5): GAPDH, MAGT1, NIPA1, NIPAL1, NUF2
